Paper: PMC9274135
Source: Rummagene, which extracts columns of genes from supplementary tables. Genes are given as human symbols even where the study used another organism, and not in the table's order.

Column: Data_Sheet_1.XLSX-Suppl_material_1-Unnamed_5
Caption: to FMS and/or central pain sensitization through literature-mining (list of FMS related SNPs in **Supplementary Data 1**)  Click here for additional data file
Genes (66): AVPR1A, MTHFR, ESR1, PTGS2, ADAMTS5, IL6, RGS17, GATA2, GBP1, ASTN1, TXNRD2, TRMT9B, SERPINA6, SPON1, MYT1L, TTLL7, CBS, SCN1A, GRM7, SHMT1, PTGS1, HTR3B, UQCC3, HTR2C, IL1RN, SVEP1, CRHBP, SUGCT, TACR1, CACNA2D2, ARVCF, HTR2A, NOS3, OPRK1, KCNS1, RIOK3, OPRD1, MTHFD1, ADRB2, FKBP5, KCNJ6, DRD2, SCN9A, MTRR, MEF2D, IL1B, CPA3, PARD3B, ESR2, FAAH, POMC, GABRB1, IL18RAP, KCNN3, COMT, GCH1, SHANK2, ZNF429, KCNK9, VEGFA, ADARB2, ACE2, IL10, ADAMTSL1, KAT2B, OPRM1
